Paper: PMC12125689
Gene lists read by software from the paper's tables and supplementary files (Rummagene). Names were converted to human gene symbols, whatever the organism studied; row order is not kept.

Column: main.nxml-Table_2-Sample_name
Genes (18): FAU PSMD1 RPS13 RPS15 RPS16 RPS17 RPS18 RPS19 RPS20 RPS21 RPS23 RPS24 RPS25 RPS26 RPS27 RPS28 RPS29 RPS5
